Paper: PMC8957998
Source: Rummagene, which extracts columns of genes from supplementary tables. Genes are given as human symbols even where the study used another organism, and not in the table's order.

Column: fphar-13-853496.nxml--Target
Caption: IL2, FGF2, CASP3, PTGS2, PIK3CA, EGFR, and TNF were in the range of 2.44–9.24 (**Table 1**)  The docking score and C Score of baicalin and key target proteinsTNFPTGS2EGFRPIK3CAFGF2MAPK14CASP3IL2
Genes (8): IL2 CASP3 FGF2 PTGS2 PIK3CA MAPK14 EGFR TNF

Column: DataSheet1.xlsx-Sheet1-Gene_Symbol
Caption: Click here for additional data file
Genes (86): CA1 CASP2 POLA1 NEU3 RPS6KA3 CA9 FOLH1 NEU4 P2RY2 ATIC MAG GART MMP16 CASP1 IMPDH2 CMA1 HDAC3 ASNS DRD2 CD38 ITPR1 HDAC6 EGFR CASP8 SIGMAR1 IDO1 CA2 ENPEP ITGB1 SELP KCNA3 HK2 DNMT1 KDM5A MAPK14 CA4 ADRA2A NOX4 TNF CASP6 AKR1B1 CA13 IL2 PTGS2 ADRA2C FOLR1 HPRT1 ADORA2B TYMS LAP3 ITGAV MMP14 ANPEP XDH CAPN1 HK1 MMP8 FDFT1 P2RY6 PIK3CA PTPN22 POLD1 NQO2 ADORA1 EGLN1 DHFR ALOX5 P2RY1 ERAP2 ERAP1 NEU2 ALDH2 ADCY10 P2RY4 CASP7 F10 MMP1 CA12 DNMT3B EIF4E ABCB1 FGF2 ACHE CASP3 P2RY11 HDAC2
